Paper: PMC4801357
Gene lists read by software from the paper's tables and supplementary files (Rummagene). Names were converted to human gene symbols, whatever the organism studied; row order is not kept.

Column: pone.0151775.s003.xlsx-STU-Gene_ID
Caption: The processed data output including all variants identified with Torrent variantCaller is presented in **S3 Table**  All variants identified from analysis of raw data (Torrent variantCaller 4.0).All the variants identified are listed. Each sample is presented in a separate tab. Allele frequency, quality and coverage data is included.(XLSX)  Click here for additional data file
Genes (17): ABL1, ALK, APC, ATM, CSF1R, EGFR, ERBB2, ERBB4, FGFR3, FLT3, GNAQ, HRAS, PDGFRA, RB1, RET, SMAD4, TP53

Column: pone.0151775.s003.xlsx-A549-Gene_ID
Genes (14): APC, CSF1R, EGFR, FGFR3, FLT3, HRAS, IDH1, KDR, KRAS, PDGFRA, PIK3CA, RET, STK11, TP53

Column: pone.0151775.s003.xlsx-UACC_62-Gene_ID
Genes (23): ABL1, ALK, APC, ATM, BRAF, CDKN2A, CSF1R, EGFR, ERBB2, FBXW7, FGFR1, FGFR3, FLT3, GNAQ, IDH1, MET, NRAS, PDGFRA, PIK3CA, RB1, RET, SMAD4, TP53

Column: pone.0151775.s003.xlsx-A549-M-Gene_ID
Genes (14): APC, CSF1R, EGFR, ERBB4, FGFR3, FLT3, HRAS, IDH1, KRAS, PDGFRA, RET, SMAD4, STK11, TP53

Column: pone.0151775.s003.xlsx-A549-X-Gene_ID
Genes (25): APC, ATM, BRAF, CDKN2A, CSF1R, CTNNB1, EGFR, ERBB4, FGFR3, FLT3, HRAS, IDH1, KDR, KIT, KRAS, MPL, PDGFRA, PIK3CA, PTEN, RB1, RET, SMAD4, SMARCB1, STK11, TP53

Column: pone.0151775.s003.xlsx-UACC_62-M-Gene_ID
Genes (12): APC, CDKN2A, CSF1R, EGFR, ERBB4, FGFR3, FLT3, HRAS, PDGFRA, RET, SMAD4, TP53

Column: pone.0151775.s003.xlsx-UACC_62-X-Gene_ID
Genes (31): ABL1, APC, ATM, BRAF, CDH1, CDKN2A, CSF1R, CTNNB1, EGFR, ERBB4, FBXW7, FGFR2, FGFR3, FLT3, GNAQ, HRAS, IDH1, JAK2, KDR, KIT, KRAS, MET, MLH1, PDGFRA, PIK3CA, PTEN, RB1, RET, SMAD4, STK11, TP53

Column: pone.0151775.s002.docx-0-Gene
Caption: (p.Val600Glu))[10], homozygous CDKN2A (c.242C>T (p.Pro81Leu)), and heterozygous MET (c.2975C>T (p.Thr992Ile)) (Table 1, S1 and **S2**)  Genomic variants identified in the melanoma cell line.A total of sixteen (16) hotspot or novel variants were identified in parental UACC.62 melanoma cell line or ST486 Burkitt lymphoma cell line (allele frequency ≥ 30%). Five (5) variants showed enrichment in the UACC.62 xMD sample, nine (9) variants that were ST486-derived were suppressed in the UACC.62 xMD sample. Two (2) variants demonstrated equal frequencies in both cell lines.(DOCX)  Click here for additional data file
Genes (11): APC, BRAF, CDKN2A, CSF1R, EGFR, ERBB4, HRAS, MET, RET, SMAD4, TP53

Column: pone.0151775.s001.docx-0-Gene
Caption: BRAF (c.1799T>A (p.Val600Glu))[10], homozygous CDKN2A (c.242C>T (p.Pro81Leu)), and heterozygous MET (c.2975C>T (p.Thr992Ile)) (Table 1, **S1**)  Genomic variants identified in the lung carcinoma cell line.A total of sixteen (16) hotspot or novel variants were identified in parental A549 lung carcinoma cell line and ST486 Burkitt lymphoma cell lines (allele frequency ≥ 30%). Seven (7) variants showed enrichment in the A549 xMD sample, six (6) variants that were ST486-derived were suppressed in the A549 xMD sample. Two (2) variants demonstrated equal frequencies in both cell lines. One variant, although present in both parent cell lines, was not detected in the xMD specimen.(DOCX)  Click here for additional data file
Genes (11): APC, CSF1R, ERBB4, HRAS, IDH1, KRAS, PIK3CA, RET, SMAD4, STK11, TP53
